Paper: PMC6558448
Source: Rummagene, which extracts columns of genes from supplementary tables. Genes are given as human symbols even where the study used another organism, and not in the table's order.

Column: CAM4-8-2897-s002.xlsx-工作表1-Table_S1_Detailed_information_about_all_404_genes_with_annotations
Caption: genes in this study. Detailed annotations for these 404 genes are listed in Table **S2**  Click here for additional data file
Genes (365): THBS1 POU2F2 RIPK2 IL24 S100A8 MAVS CD58 CXCL10 HLA-C IL22 IL17A IL21R CD86 CCR7 ALCAM TAB1 CXCL2 CARD9 CX3CL1 TLR8 ITGAM IL1R1 IKBKG PAX5 TLR9 MAP4K2 MBL2 CXCL8 IKBKE CCL25 S100B S100A7 TLR2 C8A HLA-DMB IL34 POU2AF1 LGALS3 CRP NFATC4 ICOSLG HLA-DRA LYN CXCL3 IFNG MIF KLRB1 IL9 ELK1 MAPK14 NOD1 FPR2 IFNB1 CREB5 BCL2L1 CD40LG NLRP3 LY9 AIRE EBI3 BST1 BLNK SLAMF7 CD8A PRF1 MAP3K5 IDO1 HLA-DQB1 CXCR4 HLA-DRB3 CD53 STAT1 IL1RAP MAP2K2 IRAK1 CXCR2 CD80 IFNGR1 HLA-DRB4 MAPK8 ICOS HLA-DOB MAP2K1 TOLLIP CLEC4C TLR4 CSF1R HLA-B TLR10 FCER1A PIN1 IL7 CFI CLU NOS2 TLR6 ITGA5 IL2RG CD55 CCL5 JAK2 S100A12 CCL15 TIRAP ATF2 C1QBP TNFRSF11A RAG1 CYBB SIGIRR IL15 CCL3 TLR5 IL1RAPL2 CCR2 C5 TRAF6 CHUK CD5 COLEC12 A2M GZMA CD3G CD4 LILRA5 CYFIP2 CCL11 POLR1G IL33R FOXP3 IFNA2 CCL16 CTLA4 IL25 CCR6 MNX1 LY86 MEFV LTF C7 MS4A1 CASP1 NCF4 LAG3 TNFAIP3 CTSL STAT4 APP CCL2 CD14 ISG20 MARCO HLA-A CSF1 STAT5B TANK DMBT1 GZMH DUSP4 SYK NLRC5 CCL13 UBC CD180 CXCR1 TICAM2 TLR1 C9 MASP1 MAPK1 C3AR1 HMGB1 CASP8 TICAM1 TYK2 AXL TLR7 RELA PIK3CD CD79B GPI IL6 IL6ST NOD2 TAL1 CLEC5A CXCL9 IL18R1 CD3E MAP3K1 JAM3 IL2 CREBBP CCL8 FADD LY96 ATG5 CASP10 MS4A2 SAA1 IL36R TRAF2 IFITM2 IL13 IL1B CXCR3 SH2D1A TLR3 CD8B MST1R CCR1 GZMM CDK1 SERPING1 DUSP6 PNMA1 MAP3K7 SELE XCR1 CXCR5 LTA MASP2 IL15RA IRAK4 C6 PSMB9 IL2RA GZMK CD22 CXCL11 CCL26 MAPK3 NFKB2 F12 MAPKAPK2 CXCL16 NFKB1 CXCL1 IFNA8 BCL10 BST2 CFD ATG12 CD79A BTK CR2 PDCD1 MAP2K4 PIK3CG HLA-DQA1 LCN2 IL27 CCL23 CD7 C2 CKLF ISG15 C4B EP300 IL1A BMI1 ECSIT PSMB10 FCGR1A IFNA17 MEF2C CFB CD70 C1QB DEFB1 IL12RB1 IL12A CCRL2 ATF1 IL23A CD37 CD46 IL2RB LILRA4 CCL24 IFIH1 ENTPD1 ITGAX C4BPA JAK1 GZMB IFNA7 CTSS PYCARD TXNIP CTSH CD6 IRF3 CCL1 CLEC7A TBK1 STAT6 C1QA IRGM IKBKB NFKBIA CLEC4A STAT3 RIGI CR1 CREB1 TIGIT CXCL13 FOS TXK CCR9 CX3CR1 IL21 FCER2 CSF2RB C8G JAK3 HLA-DMA ITK LBP CCL4 CD74 C3 IL18RAP PPARG CD40 CFP IL7R PDCD1LG2 CYLD IRF7 CXCL6 SLAMF1 MX1 HLA-DPB1 HAMP IFNA1 IL12RB2 CCL7 KLRG1 FOXJ1 CAMP IL12B HLA-DPA1 MAPK11 ZAP70 IFITM1 GNLY HCK CMA1 C8B CXCL14 CD3D CD28 CLEC6A ITCH CD83 CD81 CCR4 TRAF3 MYD88 IRAK2 C1S CD38 C1R

Column: CAM4-8-2897-s002.xlsx-工作表1-Unnamed_1
Caption: genes in this study. Detailed annotations for these 404 genes are listed in Table **S2**  Click here for additional data file
Genes (89): ICOS TLR6 ICOSLG CSF1R CXCR1 TLR4 LAG3 CCR7 CD37 CD83 PDCD1 KLRB1 TLR3 CD58 CCR2 TLR8 ITGA5 IL18RAP IL2RG ITGAX BST2 IL2RB CR2 TLR2 IL21R CCR4 IFITM1 MST1R SLAMF7 CD86 TLR9 CD7 CSF2RB CD3G CTLA4 ITGAM IL15RA CCR1 FCGR1A TLR1 IL7R CD3E CD5 CD22 CD6 CD46 LILRA5 CD81 SELE IFNGR1 IL1R1 CXCR5 CR1 CD38 CD79B CD4 IL6ST CD40LG CD8B IL18R1 CD70 LILRA4 FCER2 CD74 LY9 BST1 TNFRSF11A CD14 CD55 CD8A TLR10 CCR9 CD79A CD28 IL12RB1 CD40 ENTPD1 CD180 SLAMF1 PDCD1LG2 CLEC4C CD53 CD80 CD3D CCR6 POLR1G ALCAM CXCR3 CXCR4
